Paper: PMC9512889
Source: Rummagene, which extracts columns of genes from supplementary tables. Genes are given as human symbols even where the study used another organism, and not in the table's order.

Column: 18_2022_4559_MOESM6_ESM.xlsx-Suppl_Table_5-Unnamed_3
Caption: Supplementary file6 (XLSX 27 KB)
Genes (260): ABCA4, ABCC5, ABCC9, ABI3BP, ADGRV1, ADTRP, AGA, ALDH1A1, ALDH3A2, ANTXR1, AOC2, AOC3, APP, AQP1, ASPH, ASS1, ATP1A2, ATP1A3, ATP1B1, ATP1B3, ATP6V1C2, B2M, B4GALT1, BDH2, BEST2, BHLHE22, BICDL1, C1R, C1orf21, CALCB, CALM2, CAV1, CCBE1, CCL2, CCN2, CD63, CD96, CDKN1A, CHI3L1, CHRNA3, CITED4, CNGB3, CNTN1, COL1A2, COL9A1, COL9A2, COL9A3, COMT, CP, CPAMD8, CPNE5, CPT1A, CRABP1, CRISPLD2, CRYBB2, CSRP2, CTSD, CTSK, CTSO, CXCL14, DBI, DCT, DDIT4, DDR2, DLG2, DST, EFEMP1, EMP2, ENO1, ENPP2, EPB41L2, ERICH5, ERRFI1, ESD, EZR, F5, FBLN1, FBN1, FGFBP2, FKBP5, FRZB, FST, FZD7, GAPDH, GJA1, GNG11, GPI, GPM6A, GPNMB, GPX3, GRP, GULP1, HEY1, HLA-A, HLA-B, HLA-C, HPCAL1, HSD17B14, HVCN1, IGFBP4, IGFBP5, IGFBP6, IGFBP7, IL6, IQGAP2, ITGAV, KCNE4, KCNJ13, KTN1, LAMB1, LGALS3, LHFPL6, LHX2, LIMCH1, LMO1, LPL, LRP2, LRRN1, LTBP2, MAMDC2, MAOA, MARCKS, MCAM, MDK, MECOM, MEIS2, MFAP3L, MGLL, MLANA, MT-ND6, MT1E, MT2A, MYH11, MYLK, MYOC, NBL1, NCALD, NCCRP1, NCOR2, NECTIN3, NET1, NFIA, NIBAN1, OMD, OPTC, ORAI1, OTX2, OXTR, P4HA2, PAPPA2, PAX6, PBX3, PCDH7, PDLIM3, PGRMC1, PKP4, PLCB4, PLCE1, PLD5, PLEKHB1, PLPP3, PMEPA1, PPP1R1B, PPP2R5C, PRELP, PRG4, PRXL2A, PSD3, PTGDS, QPRT, RAB6B, RASSF2, RCAN2, RDH10, RELN, RHOB, RHOU, RIN2, RND2, SCD5, SCG5, SCNN1A, SDC2, SDS, SELL, SEMA3C, SERPINF1, SERPINF2, SESN3, SFRP1, SFRP2, SFRP5, SGK1, SGMS2, SHISA5, SIPA1L1, SLC13A3, SLC13A4, SLC16A12, SLC22A4, SLC23A2, SLC29A4, SLC2A12, SLC34A2, SLC35G1, SLC38A11, SLC4A2, SLC4A4, SLC6A20, SLC6A9, SLC7A2, SLC7A8, SLC9B2, SLCO3A1, SMAD9, SOD2, SOD3, SOSTDC1, SPARC, SPARCL1, SPATS2L, SPOCK1, SPOCK2, SPON1, SPTBN1, STAC2, STEAP4, STRA6, SYT1, TFPI2, TGFB2, TGFBI, THSD4, THY1, TIMP2, TMEM150C, TMEM176A, TMEM176B, TMEM273, TMEM59, TMEM98, TMSB4X, TOB1, TPD52L1, TRPM3, TSC22D1, TSPAN1, TSPAN10, TYR, TYRP1, UBR4, UGCG, VAMP8, VAT1L, VSX2, WNT2B, WSCD2, ZIC1, ZIC2, ZNF503

Column: 18_2022_4559_MOESM4_ESM.xlsx-Suppl_Table_3-Unnamed_1
Caption: Supplementary file4 (XLSX 50 KB)
Genes (50): ABI3BP, AOC2, AOC3, AQP1, ATP1A2, CHI3L1, CLU, COL9A1, COL9A2, COLEC12, CP, CPAMD8, CRYAB, CXCL14, CYP1B1, DAPL1, DSP, EFEMP1, F5, FAM107A, FBN1, FGFBP2, FRZB, GJA1, GOLIM4, GPX3, LTBP2, NECTIN3, NR2F1, OPTC, PARM1, PEBP1, PKP4, PPA1, PPP1R1B, PRELP, PRG4, PTGDS, RHOU, SCG5, SCNN1A, SERPING1, SFRP1, SFRP5, SIX3, SLC13A4, SOD1, STAC2, TCEAL4, TIMP3

Column: 18_2022_4559_MOESM4_ESM.xlsx-Suppl_Table_3-Unnamed_8
Caption: Supplementary file4 (XLSX 50 KB)
Genes (50): ABCA4, AGA, APP, ATP1B1, CITED4, CLU, COLEC12, CRISPLD2, CRYAB, CTSK, DAPL1, DCT, DDR2, FRZB, GJA1, GNG11, GPNMB, IGFBP5, IGFBP7, ITGAV, KTN1, LHX2, MDK, NCCRP1, PAX6, PEBP1, PRXL2A, SCD5, SDC2, SDS, SERPINF1, SIX3, SLC23A2, SLC35G1, SLC4A4, SLC7A2, SLC7A8, SLC9B2, SOD3, SPARCL1, TFPI2, TIMP3, TMEM176A, TMEM176B, TPD52L1, TRPM3, TSC22D1, TYR, TYRP1, WNT2B

Column: 18_2022_4559_MOESM4_ESM.xlsx-Suppl_Table_3-Unnamed_15
Caption: Supplementary file4 (XLSX 50 KB)
Genes (50): ACTG1, AIF1L, AKAP12, ANXA2, ANXA5, ATP1A1, CALD1, CAV1, CAVIN1, CD44, CD59, CSRP1, DCT, DSTN, EDNRB, EFHD1, EMP1, GPNMB, GSTM3, HIPK2, HPGD, HPS5, IGFBP7, IRS2, KCNJ13, LDHA, LRAT, MGP, MITF, MLANA, MLPH, MYO10, PIK3R1, PLP1, PMEL, PMP22, RHOBTB3, S100B, SCD, SERPINE2, SOX10, SPP1, TFAP2A, TIMP2, TRIB2, TUBB4A, TYR, TYRP1, VIM, ZNF106

Column: 18_2022_4559_MOESM4_ESM.xlsx-Suppl_Table_3-Unnamed_22
Caption: Supplementary file4 (XLSX 50 KB)
Genes (50): A2M, ABCC9, ACTA2, ATP2A1, ATP2A2, CD24, CHN1, CHRM3, CSRP2, DSTN, FOXC1, GBP2, GNG7, GUCY1A1, IRAG1, ITGA8, LMOD1, LPP, MAP1B, MAP3K20, MCAM, MFGE8, MYH11, MYL9, MYLK, MYOC, NDNF, NPNT, NR2F2, PCP4, PDE3A, PLCB4, PPP1R12A, PPP1R12B, PRUNE2, PTP4A3, RBPMS, RCAN2, RGS2, RGS5, SMOC2, SORBS2, SOSTDC1, SPARCL1, SYNM, SYNPO2, TMEM47, TPM1, TPM2, TSC22D1

Column: 18_2022_4559_MOESM4_ESM.xlsx-Suppl_Table_3-Unnamed_29
Caption: Supplementary file4 (XLSX 50 KB)
Genes (50): A2M, ABCG2, ADAMTS1, ADGRF5, APP, BGN, BMPR2, C11orf96, CAVIN1, CAVIN2, CCDC3, CD34, CD59, CFH, CLDN5, CLEC14A, CRIP2, CYYR1, DEPP1, EDN1, EPAS1, ESAM, FLT1, ID1, ID3, IFI27, IGFBP3, IGFBP4, IGFBP7, IL6ST, JAG2, KLF2, LMO2, MMRN2, PDLIM1, PECAM1, PRSS23, PTPRB, RAMP2, S1PR1, SEC14L1, SEMA3G, SOX18, SPARC, SPARCL1, STC1, TCIM, TGM2, TM4SF1, VWF

Column: 18_2022_4559_MOESM4_ESM.xlsx-Suppl_Table_3-Unnamed_36
Caption: Supplementary file4 (XLSX 50 KB)
Genes (50): AIF1, C1QA, C1QB, C1QC, CD14, CD163, CD4, CD74, CSF1R, CST3, CTSB, CYBB, DAB2, F13A1, FCER1G, FCGBP, FCGR2A, FCGR3A, FTL, HCLS1, HLA-DMB, HLA-DPA1, HLA-DPB1, HLA-DQA1, HLA-DQB1, HLA-DRA, HLA-DRB1, HLA-DRB5, HSPA1A, HSPA1B, KCTD12, LGALS9, LYVE1, MAFB, MRC1, MS4A4A, MS4A6A, MS4A7, MSR1, NPC2, PLTP, RGS1, RNASE1, SLC2A5, SPP1, STAB1, TUBA1B, TYROBP, VSIG4, ZFP36L1

Column: 18_2022_4559_MOESM4_ESM.xlsx-Suppl_Table_3-Unnamed_43
Caption: Supplementary file4 (XLSX 50 KB)
Genes (50): ADAMTS1, AKAP12, ANGPTL7, APOD, C1QTNF1, C1R, C1S, C7, CFH, CHI3L2, COL1A1, COL1A2, CSF3, CYP1B1, DCN, DIO2, DPYSL3, EDN3, FABP5, FBLN1, FOXC1, FSTL1, IGFBP4, IGFBP5, IL6, KIAA0040, KLF9, MGP, MMP2, MT1A, MT1X, MT2A, MYOC, NID1, NR2F1, OGN, OLFML3, PDGFRA, PDPN, PLA2G2A, PRRX1, RAMP2, RARRES1, RBP4, RGS5, SERPINF1, SERPING1, SFRP4, TIMP1, TSC22D1

Column: 18_2022_4559_MOESM4_ESM.xlsx-Suppl_Table_3-Unnamed_50
Caption: Supplementary file4 (XLSX 50 KB)
Genes (50): A2M, ABCA8, ALDH1A1, C1R, CADM3, CD59, CD9, CDH19, CHL1, CLIC4, CNN3, CNTFR, DST, ENDOD1, ERBB3, GAS7, GPM6B, GPNMB, GPR155, HAND2, ITGB8, KCNMB4, KLF9, L1CAM, LGI4, MAP1B, MPZ, NCAM1, NGFR, NLGN4X, NPTX2, NRXN1, PDGFA, PDGFB, PLP1, PMEPA1, PMP22, PRIMA1, PRNP, PRSS23, SAMHD1, SCN7A, SEMA3C, SFRP5, SLC35F1, SOD3, SOX10, SPARC, SRPX, TIMP3

Column: 18_2022_4559_MOESM4_ESM.xlsx-Suppl_Table_3-Unnamed_57
Caption: Supplementary file4 (XLSX 50 KB)
Genes (48): B2M, BTG1, CCL4, CCL5, CD2, CD3E, CD3G, CD69, CD7, CD8A, CD96, CNOT6L, CXCR4, DUSP2, ETS1, GBP5, GNLY, GZMA, GZMB, GZMK, HLA-A, HLA-B, HLA-C, HLA-F, IKZF3, IL2RB, IL2RG, IL32, IL7R, KLRD1, NCOR2, NKG7, PRDM1, PRF1, PTPRC, RAC2, RPS18, RPS19, RPS27, RPS29, RUNX3, SLC38A1, SPOCK2, STK17B, SYNE2, TXNIP, WIPF1, ZFP36L2

Column: 18_2022_4559_MOESM4_ESM.xlsx-Suppl_Table_3-Unnamed_64
Caption: Supplementary file4 (XLSX 50 KB)
Genes (48): BANK1, BIRC3, CD37, CD79A, CXCR4, EEF1A1, EEF1B2, HLA-DQB1, JUND, MS4A1, POU2F2, RALGPS2, RESF1, RPL11, RPL13A, RPL19, RPL21, RPL27A, RPL3, RPL30, RPL31, RPL32, RPL34, RPL35A, RPL39, RPL8, RPL9, RPLP2, RPS11, RPS12, RPS14, RPS15A, RPS18, RPS19, RPS20, RPS23, RPS27, RPS27A, RPS28, RPS29, RPS3, RPS5, RPS6, RPS8, SMAP2, TNFRSF13C, TXNIP, VPREB3

Column: 18_2022_4559_MOESM4_ESM.xlsx-Suppl_Table_3-Unnamed_71
Caption: Supplementary file4 (XLSX 50 KB)
Genes (32): BIRC3, CD79A, CREB3L2, CRELD2, DDIT4, ELL2, ERLEC1, FBXW7, FCRL5, FKBP11, HERPUD1, HLA-DOB, HSP90B1, HSPA5, IGLL5, JCHAIN, MZB1, NUCB2, PIM2, POU2AF1, PRDM1, PRDX4, RRBP1, SDC1, SEC11C, SEL1L3, SLAMF7, SPCS1, SSR3, SSR4, UBE2J1, XBP1

Column: 18_2022_4559_MOESM4_ESM.xlsx-Suppl_Table_3-Unnamed_78
Caption: Supplementary file4 (XLSX 50 KB)
Genes (50): ACTB, ADM, AIF1, ANXA1, C5AR1, CD300E, CD55, CEBPB, COTL1, CTSS, CXCL8, DUSP1, DUSP6, EREG, FCN1, FGR, FOS, FPR1, IL1B, ITGB2, LCP1, LGALS1, LILRA5, LILRB2, LYZ, MNDA, MPEG1, NAMPT, NCF2, PLBD1, PLIN2, PSAP, S100A10, S100A11, S100A12, S100A4, S100A6, S100A8, S100A9, SAT1, SELL, SERPINA1, SERPINB1, SLA, SLC2A3, SRGN, THBS1, TIMP1, VCAN, ZFP36

Column: 18_2022_4559_MOESM4_ESM.xlsx-Suppl_Table_3-Unnamed_85
Caption: Supplementary file4 (XLSX 50 KB)
Genes (50): ADM, ALPL, AQP9, BASP1, BCL2A1, C5AR1, CD177, CEBPB, CSF3R, CXCL8, CXCR2, DUSP1, FCAR, FCGR3B, FGR, FOS, FPR1, G0S2, GCA, IFITM2, IL1R2, JUNB, LCP1, LITAF, MBOAT7, MCL1, MMP9, MNDA, MXD1, NAMPT, NFKBIA, NFKBIZ, PFKFB3, PLEK, PPP1R15A, PROK2, RIPOR2, S100A11, S100A12, S100A8, S100A9, SAT1, SELL, SLC25A37, SLC2A3, SRGN, TREM1, TRIB1, VNN2, ZFP36

Column: 18_2022_4559_MOESM4_ESM.xlsx-Suppl_Table_3-Unnamed_92
Caption: Supplementary file4 (XLSX 50 KB)
Genes (50): ACSL4, ADCYAP1, ADRB2, ALAS1, ANXA1, AREG, ARHGAP18, ARHGEF6, BACE2, BHLHE40, CALB2, CAPG, CAVIN2, CD44, CD69, CD82, CD9, CMA1, CPA3, CTSG, EFCAB14, GATA2, GCSAML, GSTM3, HDC, HPGD, HPGDS, IL33R, KIT, LAPTM4A, MAOB, MS4A2, PALM2AKAP2, PTGS1, RAB27B, RAC2, RGS1, RGS13, RGS2, RHEX, SAMSN1, SEPTIN2, SIGLEC6, SLC45A3, STX3, TNIK, TPSAB1, TPSB2, TPSD1, VWA5A

Column: 18_2022_4559_MOESM5_ESM.xlsx-Suppl_Table_4-Unnamed_1
Caption: Supplementary file5 (XLSX 22 KB)
Genes (40): ABCA4, ABHD6, BMP2, BMP7, CA2, CFI, CHRDL1, COLGALT2, CPE, DSG2, DSP, EGFR, FOLR1, GPM6A, HLF, HSD17B2, HSPB8, HTR2A, JCAD, LGR4, LHX2, LRRN2, MAB21L1, MAB21L2, NQO1, PAX6, PCSK1N, PIP5K1B, PKP2, RAX, SCD5, SCN3B, SCUBE1, SIX3, SLC15A2, SLC39A12, TLCD4, TRPM3, VAT1L, WFDC1

Column: 18_2022_4559_MOESM7_ESM.xlsx-Suppl_Table_6-Unnamed_1
Caption: Supplementary file7 (XLSX 15 KB)
Genes (109): ABCA4, AHNAK, AREG, AXL, BGN, C1QA, CA2, CAVIN2, CDH19, CDH5, CFI, CHRDL1, CLDN5, COL1A1, COLGALT2, CPE, DLL4, DSG2, DSP, EFNB2, EGF, EGFR, EPHA1, ERG, FBN1, FCGR1A, FCGR2A, FLT1, FN1, FOLR1, GJA4, GLUL, GPIHBP1, GPM6A, HEY1, HGF, HLF, HSD17B2, HSPB8, HTR2A, ICAM1, ID1, IGF1, IL6ST, IL7R, JCAD, KDR, KIT, LGI4, LGR4, LHX2, LYVE1, LYZ, MAB21L1, MAB21L2, MITF, MLANA, MRC1, MS4A1, MS4A2, MYH11, MZB1, NET1, NHERF2, NQO1, NR2F2, OPTC, OTX1, PAX6, PCSK1N, PDGFRA, PDPN, PECAM1, PIP5K1B, PKP2, RAX, RGCC, S100A8, S100A9, SCD5, SCN3B, SCUBE1, SEMA3G, SETD2, SGK1, SIX3, SLC15A2, SLC39A12, SLC40A1, SLC4A4, SPN, SPP1, TEK, TFPI2, THBS1, TLCD4, TRPM3, TXNIP, TYR, VAT1L, VEGFA, VIM, VTN, VWF, WFDC1, ZIC1, ZIC2, ZIC3, ZIC4
